Paper: PMC10505292
Source: Rummagene, which extracts columns of genes from supplementary tables. Genes are given as human symbols even where the study used another organism, and not in the table's order.

Column: SaudiMedJ-44-9-864.nxml--Groups
Genes (11): ACKR2, C2, C3, C4A, C5, C6, C7, DIO2, DIO3, MAB21L3, TWF1
